Source: Rummagene, which extracts columns of genes from supplementary tables. Genes are given as human symbols even where the study used another organism, and not in the table's order.

Genes (20): CORO1A, FN3KRP, EFHD1, GSTM1, SRD5A2, HPD, TMEM120A, ADH6, HINT3, LGALS4, AKR1C2, ASB9, DPYS, SOD1, GSTT1, GSTZ1, COX7C, SULT2A1, TSPAN8, VSNL1
Column: 13045_2021_1195_MOESM3_ESM.docx-0-Table_S1_Top_20_genes_with_highest_mRNA-protein_correlations
Caption: Initially, 6,**3**  Additional file 3. Tables S1–S4

Genes (15): PEX11G, TAF9, PACS1, RAP2A, RPP25L, PTPMT1, RALB, MICALL1, ALDOC, PTRHD1, GNL1, VPS13A, CNIH4, POTEF, MCIDAS
Column: 13045_2021_1195_MOESM3_ESM.docx-3-Table_S4_Top20_proteins_in_Fig_2a_1
Caption: Initially, 6,**3**  Additional file 3. Tables S1–S4

Paper: PMC8665512
